Paper: PMC11200706
Gene lists read by software from the paper's tables and supplementary files (Rummagene). Names were converted to human gene symbols, whatever the organism studied; row order is not kept.

Column: animals-14-01802.nxml-Table_1-Gene
Genes (11): SLC45A2, MITF, ASIP, TYR, TBX3, SLC36A1, MC1R, STX17, TRPM1, PMEL, KIT
